Source: Rummagene, which extracts columns of genes from supplementary tables. Genes are given as human symbols even where the study used another organism, and not in the table's order.

Genes (410): ACSF3, ACVR1, ADAP1, ADCY5, ADNP, AFF2, AFF3, AFF4, AGO1, AGO4, AHDC1, AIFM1, AKT3, AMER1, ANKH, ANKRD11, AP1S2, AP2S1, AP4E1, ARF1, ARHGAP35, ARHGEF6, ARID1A, ARID1B, ARID2, ARMC9, ARX, ASCL1, ASXL1, ASXL2, ASXL3, ATAD3A, ATN1, ATP1A1, ATP2A2, ATP6V0A1, ATP6V0A2, ATP7A, AUH, AUTS2, BCL11A, BCL11B, BCOR, BCORL1, BICD2, BMP2, BMPR2, BPTF, BRAF, BRPF1, BRSK2, CABP7, CACNA1A, CACNA1C, CACNG2, CAMK2B, CAMTA1, CAPN10, CASK, CASZ1, CBL, CCBE1, CCNK, CDC42BPB, CDH15, CDH2, CDK13, CDK5RAP2, CDK8, CDKL5, CDON, CELF2, CELF4, CENPF, CERT1, CHD3, CHD7, CLIP1, CLTCL1, CNKSR2, CNOT3, CNTNAP2, COG6, CREBBP, CSNK2A1, CTCF, CTSA, CTSD, CTTNBP2, CUL3, CUX2, CYB5R3, DEAF1, DEGS1, DENND5A, DEPDC5, DIP2B, DLG3, DLL1, DMD, DNMT3A, DONSON, DPP6, DPYSL5, DSCAM, DUSP15, DVL3, DYM, DYNC1H1, DYRK1A, EBF3, EHMT1, EIF5A, ELAVL3, EMX2, EP300, EPB41L1, ERF, EZH2, FAT4, FBN1, FBXO11, FBXW7, FGD1, FGF12, FGFR1, FGFR2, FGFR3, FKRP, FKTN, FLNA, FMN2, FMR1, FOSL2, FOXP1, FRAS1, FRMPD4, GABBR2, GABRB3, GAMT, GATAD2B, GDF6, GDI1, GIGYF1, GJA1, GLI2, GLI3, GNAO1, GNAS, GNB1, GNB2, GPC3, GPRIN1, GRHL3, GRIK2, GRIN1, GRIN2D, GTF2E2, GTF2H5, GTPBP2, HCCS, HCFC1, HCN1, HDAC4, HECTD1, HECTD4, HERC1, HGSNAT, HIVEP3, HNRNPD, HNRNPU, HRAS, IDUA, INPP5E, INTS1, IQSEC1, IQSEC3, IRF2BPL, JAM3, KANSL1, KAT6A, KAT6B, KCNB1, KCNC1, KCNC3, KCND3, KCNJ11, KCNK4, KCNK9, KCNMA1, KCNQ3, KCNQ5, KDM1A, KDM5C, KDM6A, KDM6B, KIAA0232, KIF2A, KMT2A, KMT2C, KMT2E, KRAS, LAMC3, LAMP2, LARP4B, LDB1, LINGO1, MACF1, MAF, MAN1B1, MAOA, MAP2K1, MAP2K2, MAPK8IP3, MECP2, MED13, MED13L, MIB1, MLYCD, MOCS1, MOV10, MSL2, MVK, MYO5A, NAGLU, NALCN, NCOA1, NDE1, NDUFS3, NDUFS7, NEDD4L, NFATC1, NFE2L3, NFIA, NFIB, NFIX, NHS, NIPBL, NKX2-1, NLRP3, NOG, NR2F1, NR3C2, NRXN1, NRXN2, NSD1, NTNG2, NTRK2, ODC1, PACS1, PAFAH1B1, PAK1, PAX1, PAX5, PAX9, PBX1, PCDH19, PDE4D, PDSS2, PEX3, PGAP1, PHF12, PHF2, PHF21A, PHF3, PHIP, PIGG, PIGN, PIGO, PIGV, PIK3CA, PIK3R2, PLCB1, PLXNA3, POLA1, POMGNT1, PORCN, PPM1D, PPP1CB, PPP1R21, PPP1R9B, PPP2CA, PPP3CA, PPP5C, PRKD1, PRPF18, PRR12, PRRT2, PTCH1, PTCHD1, PTEN, PTH1R, PTK7, PTPN12, PUF60, PURA, QRICH1, RAC1, RAI1, RARB, RASIP1, RBM10, RBPJ, RELN, RLIM, RORB, RPS6KA3, RUNX2, RYR2, SALL1, SALL3, SATB1, SATB2, SCN1B, SCN8A, SET, SETBP1, SETD1A, SETD1B, SETD2, SETD5, SGSH, SHANK1, SHANK2, SHANK3, SHH, SHOC2, SHROOM4, SIK1, SIL1, SIN3A, SIX3, SKI, SLC1A2, SLC4A4, SLC6A3, SLC6A8, SLC9A6, SLC9A7, SMAD4, SMAD6, SMARCA4, SMARCB1, SMARCC2, SMURF1, SNX5, SOS1, SOX10, SOX11, SOX2, SOX4, SOX5, SPAST, SPRED1, SPTLC2, SQSTM1, SRCAP, SRSF1, SRSF11, STAG1, STAG2, STT3B, SUFU, SYNGAP1, TAB2, TANC2, TBC1D7, TBL1XR1, TCF12, TCF4, TCF7L2, TFAP2A, TGFBR1, THOC2, TLK2, TMEM165, TMEM63A, TNPO2, TRA2B, TRIO, TRIP12, TSPAN7, TUBA1A, TUBB4A, TWIST1, UBTF, UNC80, UPF1, USP7, USP9X, VAMP2, VEZF1, WAC, WDFY3, WDR26, XYLT1, YTHDF3, YY1, ZBTB10, ZBTB18, ZC4H2, ZEB2, ZFHX3, ZMIZ1, ZMYM2, ZMYND11, ZNF292, ZNF592, ZNF711, ZSWIM6
Column: 41598_2021_82050_MOESM4_ESM.txt--Gene
Caption: Supplementary Table 3

Genes (10): AFF2, AFF3, CBL, DIP2B, FMR1, FRA10AC1, TMEM185A, TOP6BL, XYLT1, ZNF713
Column: 41598_2021_Article_82050.nxml--Gene
Caption: blood cells under folate-deprived conditions7. Apart from FRAXA, associated with the fragile X syndrome, 2**1**  Overview of the confirmed rare folate-sensitive fragile sites and their associated CGG-repeatsAFF3412%ZNF71392%FRA10AC1C11orf80CBLDIP2BXYLT1FMR1AFF234%TMEM185A

Genes (1284): A2ML1, ABCC9, ABCD1, ABCD4, ABHD5, ABL1, ACAD9, ACBD6, ACO2, ACOX1, ACSF3, ACSL4, ACTB, ACTC1, ACTG1, ACTL6A, ACTL6B, ACVR1, ACY1, ADAP1, ADAR, ADAT3, ADCY5, ADGRB3, ADGRG1, ADGRG6, ADK, ADNP, ADPRS, ADRA2B, ADSL, AFF2, AFF3, AFF4, AGA, AGO1, AGO4, AGPAT2, AGTR2, AHCY, AHDC1, AHI1, AIFM1, AIMP1, AK1, AKT3, ALDH18A1, ALDH3A2, ALDH4A1, ALDH5A1, ALG1, ALG12, ALG13, ALG2, ALG3, ALG6, ALG8, ALG9, ALKBH8, ALS2, ALX1, ALX4, AMER1, AMPD2, AMT, ANK2, ANK3, ANKH, ANKRD11, ANO10, ANP32A, ANTXR1, AP1B1, AP1S2, AP2M1, AP2S1, AP3B1, AP3B2, AP4B1, AP4E1, AP4M1, AP4S1, APC2, APTX, AQP10, ARF1, ARFGEF2, ARG1, ARHGAP31, ARHGAP35, ARHGEF6, ARHGEF9, ARID1A, ARID1B, ARID2, ARL13B, ARL14EP, ARL3, ARL6, ARMC9, ARSL, ARX, ASCL1, ASH1L, ASL, ASNS, ASPA, ASPM, ASXL1, ASXL2, ASXL3, ATAD3A, ATIC, ATM, ATN1, ATP1A1, ATP1A2, ATP1A3, ATP2A2, ATP6AP2, ATP6V0A1, ATP6V0A2, ATP6V1A, ATP6V1B2, ATP7A, ATP8A2, ATR, ATRX, AUH, AUTS2, AVPR2, B3GLCT, B4GALT1, B4GALT7, BAZ2B, BBS1, BBS10, BBS12, BBS2, BBS4, BBS5, BBS7, BBS9, BCKDHA, BCKDHB, BCL11A, BCL11B, BCOR, BCORL1, BCS1L, BICD2, BLM, BLTP1, BMP2, BMP4, BMPR2, BPTF, BRAF, BRAT1, BRPF1, BRSK2, BRWD3, BSCL2, BTD, BTF3, BTK, BTRC, BUB1B, C2orf42, CA2, CA8, CABP7, CACNA1A, CACNA1B, CACNA1C, CACNA1E, CACNA1G, CACNA2D3, CACNG2, CAMK2A, CAMK2B, CAMTA1, CAPN10, CAPN15, CAPRIN1, CARS1, CASK, CASZ1, CBL, CBS, CC2D1A, CC2D2A, CCBE1, CCDC22, CCDC47, CCDC78, CCND2, CCNK, CCNQ, CCSER1, CDC42, CDC42BPB, CDH15, CDH2, CDK10, CDK13, CDK5RAP2, CDK8, CDKL5, CDKN1C, CDON, CELF2, CELF4, CENPF, CEP135, CEP152, CEP290, CEP41, CERT1, CHAMP1, CHD2, CHD3, CHD4, CHD7, CHD8, CHKB, CHL1, CHMP1A, CHRNA4, CHRNB2, CIC, CIT, CLCN4, CLCN7, CLCNKB, CLIC2, CLIP1, CLN3, CLN5, CLN6, CLN8, CLTC, CLTCL1, CMPK2, CNKSR1, CNKSR2, CNOT1, CNOT3, CNTNAP2, COG1, COG4, COG6, COG7, COG8, COL11A1, COL11A2, COL2A1, COL4A1, COL4A2, COL9A1, COL9A2, COL9A3, COLEC11, COQ2, COQ8A, CORO1A, COX10, COX15, CPAP, CPS1, CRADD, CRBN, CREBBP, CRPPA, CSDE1, CSF1R, CSF2RA, CSNK2A1, CSNK2B, CTBP1, CTCF, CTDP1, CTNNB1, CTNND1, CTSA, CTSD, CTTNBP2, CUL3, CUL4B, CUX2, CYB5R3, CYFIP2, CYP7B1, D2HGDH, DARS2, DBT, DCAF17, DCX, DDHD2, DDOST, DDX11, DDX23, DDX3X, DDX6, DEAF1, DEGS1, DENND5A, DEPDC5, DHCR24, DHCR7, DHDDS, DHFR, DHPS, DHTKD1, DHX30, DIP2A, DIP2B, DKC1, DLD, DLG3, DLG4, DLL1, DLX3, DMD, DMPK, DNAJC12, DNAJC19, DNM1, DNM1L, DNMT3A, DNMT3B, DOCK8, DONSON, DPAGT1, DPF2, DPM1, DPP6, DPYD, DPYSL2, DPYSL5, DSCAM, DSPP, DUSP15, DVL3, DYM, DYNC1H1, DYNC1I2, DYRK1A, EBF3, EBP, EEF1A2, EEF1B2, EEF2, EFTUD2, EGLN2, EHMT1, EIF2A, EIF2AK3, EIF2S3, EIF3G, EIF4G1, EIF5A, ELAVL3, ELOVL4, ELP2, EMC1, EMX2, ENTPD1, EP300, EPB41L1, EPRS1, ERCC2, ERCC3, ERCC5, ERCC6, ERCC8, ERF, ERLIN2, ESCO2, ETFB, ETHE1, EXOSC3, EXOSC9, EYA1, EZH2, FAM149B1, FANCL, FAT4, FBN1, FBXL3, FBXO11, FBXO31, FBXW11, FBXW7, FCSK, FGD1, FGF10, FGF12, FGFR1, FGFR2, FGFR3, FH, FIGN, FKRP, FKTN, FLNA, FLVCR1, FMN2, FMR1, FOSL2, FOXC1, FOXG1, FOXJ1, FOXP1, FOXP2, FRAS1, FRMPD4, FRRS1L, FTL, FTO, FTSJ1, FUCA1, GABBR2, GABRA1, GABRA5, GABRB2, GABRB3, GABRG2, GAD1, GALE, GALT, GAMT, GATAD2B, GATM, GCDH, GCH1, GCSH, GDF6, GDI1, GFAP, GIGYF1, GIGYF2, GJA1, GJB1, GJC2, GK, GLB1, GLDC, GLI2, GLI3, GLUD1, GM2A, GMPPA, GMPPB, GNAI1, GNAI3, GNAO1, GNAS, GNB1, GNB2, GNB5, GNPAT, GNS, GOT2, GPAA1, GPC3, GPC4, GPHN, GPRIN1, GPT2, GRHL3, GRIA1, GRIA2, GRIA3, GRIA4, GRID2, GRIK2, GRIN1, GRIN2A, GRIN2B, GRIN2D, GRIN3B, GRIPAP1, GRM1, GSE1, GSPT2, GSS, GTF2E2, GTF2H5, GTPBP2, GUSB, H1-4, H2AC6, H3-3A, HACE1, HAX1, HCCS, HCFC1, HCN1, HDAC2, HDAC4, HDAC6, HDAC8, HDLBP, HECTD1, HECTD4, HECW2, HERC1, HERC2, HESX1, HEXA, HEXB, HGSNAT, HIVEP2, HIVEP3, HK1, HLCS, HMGXB3, HNMT, HNRNPD, HNRNPH1, HNRNPH2, HNRNPK, HNRNPR, HNRNPU, HOXA1, HPD, HPRT1, HRAS, HSD17B10, HSPD1, HUWE1, HYCC1, IARS1, ICE1, IDS, IDUA, IER3IP1, IFIH1, IFT172, IGBP1, IGF1, IGSF1, IKBKG, IL1RAPL1, INPP5E, INTS1, IQSEC1, IQSEC2, IQSEC3, IRF2BPL, IRF6, ITGAV, ITPR1, JAG1, JAM3, KANK1, KANSL1, KAT6A, KAT6B, KCNA2, KCNB1, KCNC1, KCNC3, KCND3, KCNH1, KCNJ10, KCNJ11, KCNJ6, KCNK3, KCNK4, KCNK9, KCNMA1, KCNN3, KCNQ2, KCNQ3, KCNQ5, KCNS3, KCNT1, KCTD7, KDM1A, KDM3B, KDM5B, KDM5C, KDM6A, KDM6B, KIAA0232, KIDINS220, KIF11, KIF1A, KIF2A, KIF4A, KIF5C, KIF7, KIFBP, KIRREL3, KLHL15, KLHL27, KLHL7, KMT2A, KMT2B, KMT2C, KMT2D, KMT2E, KMT5B, KPTN, KRAS, L1CAM, L2HGDH, LAMA1, LAMA2, LAMC3, LAMP2, LARGE1, LARP4B, LARP7, LAS1L, LDB1, LEO1, LIG4, LINGO1, LINS1, LRP2, LRPPRC, LRRC4C, LSS, LZTR1, MAB21L1, MAB21L2, MACF1, MAF, MAGEL2, MAGT1, MAN1B1, MAN2B1, MANBA, MAOA, MAOB, MAP1A, MAP1B, MAP2K1, MAP2K2, MAP3K7, MAPK8IP3, MAT1A, MBD5, MBOAT7, MBTPS2, MCCC1, MCCC2, MCOLN1, MCPH1, MDH2, MECP2, MED12, MED13, MED13L, MED17, MED23, MEF2C, MEIS2, METTL23, METTL26, METTL5, MFSD2A, MGAT2, MIB1, MID1, MITF, MKKS, MKX, MLANA, MLC1, MLH1, MLYCD, MMAA, MMAB, MMACHC, MMADHC, MMUT, MN1, MOCS1, MOCS2, MOGS, MOV10, MPDU1, MPDZ, MRPS22, MSL2, MSL3, MSX1, MSX2, MTF2, MTHFR, MTOR, MTR, MTRR, MVK, MXRA5, MYCN, MYH9, MYO5A, MYT1L, NAA10, NAA15, NACC1, NAGA, NAGLU, NALCN, NAXD, NBN, NCAN, NCAPG2, NCOA1, NDE1, NDP, NDST1, NDUFA1, NDUFA11, NDUFA12, NDUFA6, NDUFS1, NDUFS2, NDUFS3, NDUFS4, NDUFS7, NDUFS8, NDUFV1, NEDD4L, NEU1, NEXMIF, NF1, NFATC1, NFE2L3, NFIA, NFIB, NFIX, NHS, NIPBL, NKAP, NKX2-1, NLGN3, NLGN4X, NLRP3, NOG, NONO, NOTCH1, NPHP1, NR1I3, NR2F1, NR3C2, NR4A2, NRAS, NRXN1, NRXN2, NSD1, NSD2, NSDHL, NSUN2, NTNG2, NTRK2, NUP155, OCLN, OCRL, ODC1, OFD1, OGT, OPHN1, ORC1, OTC, OTUD6B, OTX2, PACS1, PACS2, PAFAH1B1, PAH, PAK1, PAK3, PANK2, PAX1, PAX3, PAX5, PAX6, PAX8, PAX9, PAXX, PBX1, PC, PCBP2, PCDH19, PCGF2, PCM1, PCNT, PDCD11, PDE4D, PDHA1, PDK2, PDSS1, PDSS2, PEPD, PEX1, PEX10, PEX11B, PEX12, PEX13, PEX16, PEX19, PEX2, PEX26, PEX3, PEX5, PEX6, PEX7, PGAP1, PGAP2, PGAP3, PGK1, PHF12, PHF2, PHF21A, PHF3, PHF6, PHF8, PHGDH, PHIP, PIDD1, PIGB, PIGG, PIGL, PIGN, PIGO, PIGS, PIGT, PIGU, PIGV, PIK3CA, PIK3R1, PIK3R2, PITX2, PLA2G6, PLAA, PLAC8L1, PLCB1, PLCB4, PLP1, PLXNA3, PMM2, PMPCB, PNKP, PNP, POC1A, POGZ, POLA1, POLG, POLR1D, POLR2A, POLR3A, POLR3B, POMGNT1, POMT1, POMT2, PORCN, POU1F1, POU3F2, POU3F3, PPM1D, PPOX, PPP1CB, PPP1R21, PPP1R9B, PPP2CA, PPP2R1A, PPP2R5D, PPP3CA, PPP5C, PPT1, PQBP1, PRKAR1A, PRKD1, PRMT7, PRODH, PRPF18, PRPF40A, PRPF8, PRPS1, PRR12, PRRT2, PRSS12, PRUNE1, PSAP, PSEN1, PSMC5, PSMD12, PSMG4, PTCD3, PTCH1, PTCHD1, PTDSS1, PTEN, PTH1R, PTK7, PTPN11, PTPN12, PUF60, PUM1, PURA, PUS1, PUS7, PYCR1, QRICH1, RAB11B, RAB14, RAB18, RAB27A, RAB39B, RAB3GAP1, RAB3GAP2, RAB40AL, RAC1, RAC3, RAD21, RAF1, RAI1, RALGAPB, RAPGEF4, RARB, RARS2, RASIP1, RBM10, RBM28, RBPJ, RCBTB1, RELN, RERE, RFT1, RFX3, RFX8, RHOBTB2, RIT1, RLIM, RMND1, RNASEH2A, RNASEH2B, RNASEH2C, RNASET2, RNF13, RNFT2, ROGDI, RORA, RORB, RPGRIP1L, RPL10, RPL26, RPS6KA3, RRAS2, RRP8, RTEL1, RUBCN, RUNX2, RYR2, SALL1, SALL3, SALL4, SATB1, SATB2, SC5D, SCAMP5, SCAPER, SCN1A, SCN1B, SCN2A, SCN8A, SCO2, SDHA, SERAC1, SET, SETBP1, SETD1A, SETD1B, SETD2, SETD5, SF3B1, SF3B4, SGSH, SHANK1, SHANK2, SHANK3, SHH, SHISA6, SHOC2, SHROOM4, SIK1, SIL1, SIN3A, SIX1, SIX3, SKI, SKIDA1, SLC12A6, SLC16A2, SLC17A5, SLC1A1, SLC1A2, SLC1A4, SLC25A15, SLC25A22, SLC25A24, SLC2A1, SLC33A1, SLC35A2, SLC35C1, SLC35H1, SLC39A8, SLC4A4, SLC6A1, SLC6A17, SLC6A3, SLC6A8, SLC6A9, SLC7A7, SLC9A6, SLC9A7, SMAD4, SMAD6, SMARCA2, SMARCA4, SMARCB1, SMARCC2, SMARCD1, SMARCD2, SMARCE1, SMC1A, SMC3, SMG8, SMG9, SMO, SMOC1, SMPD1, SMPD4, SMS, SMURF1, SNAP25, SNAP29, SNAPC5, SNIP1, SNRPB, SNX14, SNX5, SOBP, SON, SOS1, SOX10, SOX11, SOX2, SOX3, SOX4, SOX5, SPAST, SPECC1L, SPEN, SPG11, SPOP, SPR, SPRED1, SPRED2, SPRY2, SPTAN1, SPTBN4, SPTLC2, SQSTM1, SRCAP, SRD5A3, SRGAP3, SRPRA, SRPX2, SRRM2, SRSF1, SRSF11, ST3GAL3, ST3GAL5, STAG1, STAG2, STARD9, STC1, STEEP1, STIL, STRA6, STT3A, STT3B, STX1B, STXBP1, SUCLA2, SUFU, SUOX, SURF1, SVBP, SYN1, SYNCRIP, SYNE1, SYNGAP1, SYP, SYT1, SYT14, TAB2, TAF1, TAF13, TAF2, TAF6, TANC2, TAOK1, TARS1, TASP1, TAT, TBC1D23, TBC1D24, TBC1D7, TBCD, TBCE, TBCK, TBL1XR1, TBR1, TCF12, TCF20, TCF4, TCF7L2, TCOF1, TECR, TEK, TELO2, TFAP2A, TFE3, TGFBR1, TGFBR2, TGIF1, THAP1, THOC2, THOC6, THRB, TIMM8A, TINF2, TKT, TLK2, TM9SF4, TMCO1, TMEM165, TMEM178A, TMEM231, TMEM237, TMEM260, TMEM39B, TMEM42, TMEM63A, TMEM67, TMEM94, TMLHE, TMTC3, TMX2, TNPO2, TNPO3, TNRC6B, TP63, TP73, TPP1, TRA2B, TRAF7, TRAPPC11, TRAPPC12, TRAPPC9, TREX1, TRIM23, TRIO, TRIP12, TRMT1, TRMT10A, TRMT10C, TRPM3, TRPM7, TRRAP, TSC1, TSC2, TSEN15, TSEN2, TSEN34, TSEN54, TSLIG3C, TSPAN4, TSPAN7, TTC5, TTC8, TTI2, TUBA1A, TUBA8, TUBAL3, TUBB, TUBB2A, TUBB2B, TUBB3, TUBB4A, TUBG1, TUBGCP6, TUSC3, TWIST1, U2AF2, UBA5, UBE2A, UBE3A, UBE3B, UBR1, UBTF, UIMC1, UNC5A, UNC80, UPB1, UPF1, UPF3B, USO1, USP27X, USP7, USP9X, VAC14, VAMP2, VCF1, VCP, VEZF1, VLDLR, VPS13B, VRK1, WAC, WASF1, WASHC4, WDFY3, WDFY4, WDR11, WDR13, WDR19, WDR26, WDR37, WDR45, WDR45B, WDR62, WDR81, WDR87, WWOX, XPA, XPNPEP3, XYLT1, YAP1, YTHDF3, YWHAE, YWHAG, YY1, ZBED11, ZBED8L, ZBTB10, ZBTB11, ZBTB16, ZBTB18, ZBTB20, ZBTB7A, ZC3H14, ZC4H2, ZDHHC15, ZDHHC9, ZEB2, ZFHX3, ZFYVE26, ZIC1, ZIC2, ZMIZ1, ZMYM2, ZMYM3, ZMYND11, ZMYND8, ZNF142, ZNF148, ZNF215, ZNF292, ZNF41, ZNF526, ZNF592, ZNF674, ZNF711, ZNF81, ZSWIM6
Column: 41598_2021_82050_MOESM5_ESM.txt--Gene
Caption: Supplementary Table 4

Paper: PMC7844047
